Paper: PMC8113443 (part 1 of 3)
Gene lists read by software from the paper's tables and supplementary files (Rummagene). Names were converted to human gene symbols, whatever the organism studied; row order is not kept.

Column: 41467_2021_22695_MOESM3_ESM.xlsx-membersOfModule_2-ENSG00000001036
Caption: Supplementary Data 28-74
Genes (1280): AAGAB, AATF, ABCA2, ABCF2, ACAD10, ACE, ACLY, ACO1, ACP1, ACTR10, ADGRF4, ADGRL1, ADHFE1, ADIPOR1, ADIPOR2, ADPGK, AFG3L2, AGA, AGAP9, AGBL5, AGER, AIMP1, AIMP2, AIRIM, AK2, AKR1A1, AKR1B1, AKR1B15, AKR1C1, ALAS1, ALDH18A1, ALG14, ALG5, ALG8, ALKBH1, ALKBH6, AMFR, AMZ2, ANKRD27, ANO10, ANXA2, ANXA7, AP1M2, AP2M1, APMAP, ARF1, ARFIP2, ARHGAP22, ARHGAP33, ARMC2, ARMCX4, ARPC1A, ARPC2, ARPC3, ARPC5L, ASB8, ATAD3C, ATF4, ATF6, ATG13, ATG4A, ATN1, ATP2B4, ATP5F1A, ATP5F1B, ATP5F1C, ATP5F1E, ATP5MC1, ATP5MC2, ATP5MC3, ATP5ME, ATP5MF, ATP5MG, ATP5MJ, ATP5MK, ATP5PB, ATP5PD, ATP6V0E1, ATP6V1B2, ATP6V1E1, ATP6V1F, ATPAF1, ATRAID, ATXN1, ATXN2, ATXN7L1, ATXN7L3B, AVEN, AVL9, BACH2, BAHCC1, BCAP31, BCDIN3D, BCL2L13, BEGAIN, BEX2, BFAR, BICRA, BLOC1S4, BNIP1, BNIP3, BOD1, BPNT1, BRF2, BRI3, BSDC1, BTD, BTF3, BTN2A1, BUD13, BUD23, BUD31, C14orf119, C19orf12, C1orf210, C1orf74, C22orf39, C2orf92, C6orf89, C8orf33, C9orf153, C9orf78, CALR, CAMKMT, CAP1, CAPN6, CARD6, CASP6, CAST, CATSPER2, CATSPERE, CBX1, CCDC167, CCDC25, CCDC43, CCDC69, CCDC88C, CCNDBP1, CCNK, CCT2, CCT5, CCT6A, CCT7, CCT8, CD59, CD63, CDC123, CDC23, CDC26, CDC42SE1, CDC5L, CDK2, CDRT4, CEP112, CEP295NL, CERS2, CERS5, CETN2, CFAP20, CHCHD1, CHCHD3, CHCHD4, CHD8, CHMP4B, CHMP7, CHP1, CIAO1, CIAPIN1, CLDN7, CLEC2D, CLIC1, CLP1, CLTA, CNOT9, CNPY2, COA3, COA4, COG3, COG4, COL1A1, COLEC12, COMMD1, COMMD6, COMMD7, COMMD9, COPA, COPB2, COPG1, COPRS, COPS3, COPS4, COPS9, COPZ1, COQ5, COQ9, COX10, COX14, COX15, COX4I1, COX5A, COX6A1, COX6B1, COX6C, COX7A2, COX7A2L, COX7B, COX7C, COXFA4, CPPED1, CPSF3, CPT2, CRCP, CREB3L4, CRK, CRLS1, CRYAB, CS, CSF2RA, CSH1, CSH2, CSNK2A1, CSNK2A3, CSTF1, CTNNA1, CTNNB1, CTSA, CUTC, CWC15, CXorf38, CYB5B, CYB5R1, CYP19A1, CYP26B1, CYP2S1, CZIB, DAD1, DAP3, DAPP1, DARS2, DBF4B, DCAF11, DCAF12, DCTN2, DCTN5, DDB1, DDIT3, DDOST, DDX19A, DDX23, DDX24, DDX50, DEDD, DENND10, DERA, DFFA, DGKH, DGUOK, DHCR24, DHRS7B, DHRSX, DHX29, DHX32, DHX40, DHX8, DHX9, DLG3, DLST, DNAJA3, DNAJB11, DNAJC14, DNAJC8, DNAJC9, DNHD1, DOCK4, DOCK6, DPY19L2, DRG1, DUS2, DUSP14, DUSP16, DUSP3, DYNLRB1, DYNLT1, EAPP, EBNA1BP2, ECHDC2, EEF1A1, EEF1AKMT1, EEF1B2, EFL1, EFTUD2, EHD2, EI24, EID3, EIF2A, EIF2B1, EIF2B2, EIF2S2, EIF3B, EIF3D, EIF3F, EIF3H, EIF3I, EIF3L, EIF4A1, EIF4B, EIF4E2, ELOA, ELP4, EMC1, EMC3, EMC4, EMG1, ENDOU, ENO1, ENSA, ENTPD1, EOLA2, ERG28, ERGIC3, ERLN, ERMAP, ERP29, ERP44, ESD, ESRP1, ETF1, ETV5, EVA1A, EXOC2, EXOSC1, EXOSC2, EXT2, F11R, FAF1, FAF2, FAM107B, FAM110B, FAM162A, FAM168B, FAM32A, FAM89A, FASTKD5, FBL, FBXO21, FBXO8, FDFT1, FDPS, FECH, FGD1, FH, FHIT, FICD, FIG4, FKBP11, FKBPL, FLVCR2, FNTB, FRAT2, FRG1, FSTL1, FTO, FTSJ3, FUCA1, FUNDC1, FUNDC2, FXR2, FXYD3, GABARAPL1, GABRE, GALNT10, GANAB, GARS1, GATC, GCC1, GDE1, GDI2, GEMIN6, GET4, GFPT2, GGCX, GH2, GID8, GLA, GLE1, GLOD4, GLT8D1, GLTP, GLUD1, GLYR1, GM2A, GMPR2, GNE, GNL2, GNPDA1, GNS, GOLGA6L9, GOLGA8B, GOT1, GPAT4, GPC3, GPN1, GPNMB, GPR107, GPR135, GPRASP2, GRB2, GRIPAP1, GRPEL1, GSTM2, GTF2B, GTF2E2, GTF2H5, GTF3A, GUSB, H1-2, H2BC4, H2BC5, H4C3, H4C8, HACL1, HADHA, HADHB, HARS2, HAX1, HCRTR1, HDAC1, HDAC3, HDGF, HDLBP, HEBP2, HES1, HEXA, HEXB, HIBADH, HIKESHI, HIVEP3, HLX, HMCES, HMGN2, HNRNPC, HNRNPF, HNRNPK, HOXB3, HSBP1, HSD3B1, HSPA14, HSPA4, HSPA9, HSPB8, HUS1B, HYOU1, IARS2, ICMT, IGBP1, IL10RB, IL18BP, IL1RAPL2, IL20RA, IL37, ILF2, ILRUN, IMMT, IMP3, IMPDH2, ING4, INSL4, INTS10, INTS14, INTS3, IPPK, IRF6, IRX3, ISCA2, ISCU, IST1, ISY1, ITIH5, ITPRID2, JAGN1, JUN, KARS1, KAT5, KBTBD4, KCNAB3, KCNC3, KCND1, KCNIP2, KCNMB3, KCTD2, KCTD20, KDM3B, KIAA0319L, KIAA1191, KIF3B, KLHDC2, KMT5A, KNSTRN, KPNA6, KPNB1, KRT18, KRT8, KSR1, KTI12, LAMP1, LANCL2, LCMT1, LCMT2, LCNL1, LGMN, LIG3, LIPT2, LMAN2L, LNX1, LOC124903372, LONP2, LPCAT3, LPIN2, LRCH3, LRRC28, LRRC42, LRRC51, LRRC59, LSM1, LSM12, LSM2, LSM3, LTAP1, LTBP4, LYSMD1, M6PR, MAD2L1BP, MAGEA8, MALSU1, MAMLD1, MANBAL, MANF, MAPKAP1, MAPRE1, MARK4, MAST3, MAX, MCFD2, MCM4, MCMBP, MCTS1, MCU, MDH1, MDH2, MDM4, MDN1, MEA1, MED18, MED19, MED20, MED8, MFAP1, MFN2, MFSD11, MGST2, MGST3, MICU1, MLEC, MLH1, MLX, MMADHC, MOAP1, MOCS3, MORC4, MORN3, MRC2, MRPL10, MRPL11, MRPL13, MRPL14, MRPL17, MRPL20, MRPL21, MRPL24, MRPL27, MRPL33, MRPL36, MRPL40, MRPL44, MRPL45, MRPL47, MRPL48, MRPL49, MRPL51, MRPL57, MRPL58, MRPL9, MRPS10, MRPS14, MRPS15, MRPS16, MRPS17, MRPS18C, MRPS21, MRPS22, MRPS23, MRPS27, MRPS33, MRPS7, MSANTD3, MSH5, MSRB2, MTCH2, MTSS1, MTX2, MUC16, MYCBP, MYL12A, MYL12B, MYL6, MYL6B, MYO15B, MYO5B, NACA, NACAD, NANS, NAT2, NAV2, NBPF19, NBPF8, NBR1, NCSTN, NDRG3, NDUFA1, NDUFA10, NDUFA12, NDUFA2, NDUFA6, NDUFAB1, NDUFAF1, NDUFB1, NDUFB10, NDUFB2, NDUFB3, NDUFB4, NDUFB5, NDUFB6, NDUFB8, NDUFB9, NDUFC1, NDUFS3, NDUFS4, NDUFS5, NECAP1, NEDD8, NELFE, NFIB, NFIX, NFKBIA, NFS1, NFU1, NIF3L1, NKAPD1, NLGN2, NLGN3, NMNAT1, NMT1, NOA1, NOL7, NONO, NOP10, NOPCHAP1, NOTCH2NLA, NOTCH3, NOVA2, NPAS2, NPFFR2, NPHP4, NPIPB4, NPIPB5, NPM1, NRBP1, NRBP2, NRM, NSG1, NSMCE1, NSMCE4A, NT5E, NUBP1, NUDT2, NUDT5, NUP133, NUP205, NUP88, NUP98, NUTF2, NXT1, OAZ1, ODAPH, ORMDL2, ORMDL3, OS9, OSCP1, OST4, OSTC, OSTF1, OTUD3, OVGP1, OXA1L, OXSM, PA2G4, PABIR3, PABPC1L, PACC1, PACSIN2, PAF1, PAQR7, PARK7, PARL, PARP11, PCBD1, PCCB, PCDHGA11, PCDHGA2, PCDHGB7, PCP4L1, PCTP, PDAP1, PDCD2, PDCD5, PDE6D, PDGFRL, PDHA1, PDHX, PDIA4, PDIA6, PDXDC1, PDZD11, PEA15, PEBP1, PEX11B, PEX12, PEX19, PEX7, PFDN1, PFDN5, PFDN6, PGAM1, PGK1, PGM1, PGM2, PGR, PHACTR4, PHB1, PHB2, PHF23, PHF5A, PI4K2A, PIGBOS1, PIGC, PIGV, PIP4K2C, PIP4P1, PITHD1, PLAC1, PLAGL1, PLGRKT, PLPP1, PLPPR2, PLXND1, PNPLA4, POGK, POGLUT1, POGZ, POLE3, POLE4, POLG2, POLR1C, POLR1E, POLR1H, POLR2B, POLR2C, POLR2G, POLR2K, POP4, POU6F1, PPCS, PPIB, PPIF, PPIH, PPM1G, PPP1R11, PPP1R7, PPP1R8, PPP4R1, PPT1, PRDX1, PRDX3, PRDX4, PRELID1, PRKAG1, PRKRA, PRMT5, PROCA1, PRPF4, PRRG1, PRUNE1, PSAP, PSENEN, PSG3, PSG4, PSG5, PSG6, PSG8, PSG9, PSMA4, PSMA5, PSMB1, PSMB4, PSMB5, PSMB6, PSMB7, PSMC1, PSMC2, PSMC3, PSMD1, PSMD13, PSMD14, PSMD2, PSMD4, PSMD7, PSME1, PSME2, PSME3, PSMG2, PTCH1, PTDSS1, PTPMT1, PTPRS, PTRHD1, PTTG1IP, PUS3, PWP1, PXMP4, PYM1, PYURF, QRICH1, QRSL1, R3HDM1, R3HDM2, RAB15, RAB5B, RAB8A, RABEPK, RABIF, RABL2B, RACK1, RAE1, RAI1, RALB, RALGAPA2, RAN, RANBP1, RANGRF, RARS1, RBM14-RBM4, RBM23, RBM33, RBM8A, RBMX2, RBSN, RBX1, RDH11, RDH16, RELL1, RER1, RETREG2, RETREG3, RFC2, RFWD3, RGCC, RHNO1, RHOA, RMDN3, RMND1, RNASEH1, RNF113A, RNF133, RNF181, RNF185, RNF213, RNF34, RNF4, RNF41, RNF5, RNF7, RNF8, ROR2, RPA2, RPF1, RPL10, RPL10A, RPL11, RPL12, RPL13A, RPL14, RPL15, RPL19, RPL21, RPL22, RPL22L1, RPL23, RPL23A, RPL24, RPL26, RPL26L1, RPL27, RPL27A, RPL29, RPL3, RPL30, RPL31, RPL32, RPL34, RPL35, RPL35A, RPL36AL, RPL37, RPL37A, RPL38, RPL39, RPL4, RPL41, RPL5, RPL6, RPL7, RPL7A, RPL7L1, RPL9, RPLP0, RPN1, RPN2, RPP38, RPS11, RPS12, RPS13, RPS14, RPS15A, RPS17, RPS18, RPS19, RPS20, RPS23, RPS24, RPS25, RPS27, RPS27A, RPS29, RPS3, RPS3A, RPS4X, RPS5, RPS6, RPS7, RPS8, RPSA, RRM1, RRP36, RSL1D1, RTCB, RTF2, RTRAF, RWDD3, RXYLT1, RYR1, S100A11, S100P, SAE1, SANBR, SARS1, SAYSD1, SDF2, SDHAF4, SDHB, SEC11A, SEC11C, SEC22C, SEC23B, SELENOS, SEMA6C, SENP5, SEPTIN6, SERF2, SERPINE1, SETD5, SETDB1, SF3A3, SF3B3, SF3B5, SF3B6, SFI1, SFMBT1, SFT2D3, SFXN4, SGPL1, SH3RF3, SHROOM2, SIAE, SIAH2, SIRAL1, SKIC8, SLC11A2, SLC23A3, SLC24A1, SLC25A2, SLC25A20, SLC25A26, SLC25A3, SLC25A38, SLC25A4, SLC31A2, SLC35B1, SLC35D2, SLC35E1, SLC39A7, SLC3A2, SLC50A1, SLC5A6, SLC66A3, SLC6A2, SLC9A5, SLCO6A1, SLIRP, SLIT3, SMAD7, SMARCD2, SMDT1, SMG8, SMIM10L1, SMIM20, SMIM26, SMIM7, SMU1, SMUG1, SNAPC3, SNAPC5, SNAPIN, SNED1, SNRPC, SNRPD2, SNRPD3, SNRPG, SNU13, SNUPN, SNW1, SNX12, SNX19, SNX9, SOBP, SOD1, SPACDR, SPG21, SPINT2, SPRING1, SPRY1, SQSTM1, SRGAP1, SRGAP2, SRP14, SRPRA, SRRD, SRRM2, SS18L2, SSR2, SSRP1, ST3GAL1, ST3GAL4, STAMBP, STARD7, STAT5B, STPG1, STRADA, STT3A, STX18, STX3, STX5, STX8, STYXL1, SUCLG1, SUMF1, SUMF2, SUMO3, SUPT4H1, SURF1, SURF4, SVBP, SYNGAP1, SYS1, SYT17, TACO1, TAF11, TAF12, TAF8, TAMM41, TARS1, TBC1D1, TBC1D14, TBC1D20, TBC1D3B, TBCCD1, TBL2, TBX18, TCF7, TCHP, TCTN3, TDP1, TEP1, TEX261, TFIP11, THRAP3, TIMM10B, TIMM17A, TIMM23, TIMMDC1, TLCD1, TLR5, TM2D2, TM9SF4, TMA7, TMBIM6, TMED3, TMED4, TMEM106A, TMEM126A, TMEM139, TMEM147, TMEM14B, TMEM14C, TMEM18, TMEM183A, TMEM186, TMEM203, TMEM216, TMEM230, TMEM254, TMEM258, TMEM40, TMEM43, TMEM69, TMPRSS5, TMTC2, TMX2, TNFRSF25, TNPO3, TNS2, TNXB, TOMM22, TOMM34, TOMM7, TOR1A, TOR1B, TOX4, TPT1, TRA2A, TRAPPC2L, TRAPPC3, TRAPPC4, TRERF1, TRIAP1, TRIM24, TRIM66, TRMO, TRMT112, TSFM, TSG101, TSPAN31, TSR2, TTC9, TTI2, TUBA1B, TUFT1, TUSC1, TUSC3, TVP23C, TXNDC11, TXNDC12, TXNDC15, TXNDC17, TXNDC5, TXNL4A, TXNRD3, TZMP1, U2AF1, UBA52, UBAC2, UBAP1, UBB, UBC, UBE2L3, UBE2Z, UBFD1, UBL5, UCP3, UFC1, UFD1, UNC5C, UQCR10, UQCR11, UQCRB, UQCRC2, UQCRFS1, UQCRH, UQCRQ, USP30, USP39, UTP14A, UXT, VCP, VDAC1, VDAC2, VGLL1, VIPAS39, VMA12, VMA22, VN1R1, VPS11, VPS25, VPS26C, VPS35L, VPS45, VTI1B, WARS2, WDFY2, WDR12, WDR27, WDR45B, WIPI1, WRNIP1, XAGE2, XAGE3, XBP1, XRCC5, XRCC6, XRN2, YARS2, YIPF1, YRDC, ZBTB5, ZCCHC17, ZCCHC3, ZDHHC4, ZDHHC5, ZFP64, ZFYVE1, ZKSCAN2, ZKSCAN5, ZMAT1, ZMAT2, ZNF154, ZNF26, ZNF28, ZNF3, ZNF304, ZNF317, ZNF329, ZNF337, ZNF416, ZNF423, ZNF425, ZNF503, ZNF543, ZNF564, ZNF576, ZNF587, ZNF587B, ZNF621, ZNF622, ZNF66, ZNF682, ZNF77, ZNHIT3, ZSCAN20, ZSCAN21, ZSCAN29, ZW10

Column: 41467_2021_22695_MOESM3_ESM.xlsx-membersOfModule_3-ENSG00000000003
Caption: Supplementary Data 28-74
Genes (1248): A4GALT, AAK1, AASDH, ABCB6, ABCB8, ABCC1, ABCC10, ABCD1, ABCD4, ABHD16A, ABHD17A, ABTB2, ACACB, ACAP3, ACD, ACE2, ACHE, ACO2, ACOT13, ACTL6A, ACTMAP, ACTN4, ADAM8, ADAMTSL4, ADAP1, ADAT3, ADCY6, ADD1, ADGRG1, ADGRG6, ADM5, AEBP1, AGAP3, AGO2, AGPAT2, AGRN, AHDC1, AJM1, AKAP17A, AKAP8L, AKIRIN2, AKT1S1, AKT3, ALDH16A1, ALDH9A1, ALS2, ALS2CL, AMDHD2, AMH, AMN, ANAPC2, ANKFY1, ANKMY1, ANKRD11, ANKRD13D, ANKRD52, ANKS1A, ANKS3, ANO8, ANTKMT, AOC2, AP1B1, AP1G2, AP1M1, AP2A1, AP2A2, AP3D1, AP5Z1, APBA1, APBA3, APH1B, APTX, ARFGAP1, ARHGAP1, ARHGAP17, ARHGAP21, ARHGAP23, ARHGAP27, ARHGAP39, ARHGAP8, ARHGDIA, ARHGEF18, ARID1A, ARMC5, ARRDC1, ARSA, ARVCF, ASCC2, ASCC3, ASMT, ASPSCR1, ATG16L1, ATG16L2, ATG2A, ATG2B, ATG4B, ATG9B, ATP11A, ATP13A1, ATP13A2, ATP2A2, ATP5F1D, ATP5MGL, ATP6V0A1, ATP6V0C, ATXN2L, ATXN7L2, AUNIP, BAG3, BAG6, BAHD1, BAIAP2, BBLN, BBS12, BCAM, BCAR1, BCL9L, BCOR, BCORL1, BGLAP, BGN, BICDL2, BKGD, BRAT1, BRD1, BRD4, BRD9, BRF1, BRICD5, BRME1, BRPF3, BST1, BTBD19, BTBD2, BTG3, BTRC, C10orf143, C11orf91, C12orf76, C17orf107, C1QTNF12, C1orf159, C20orf204, C21orf58, C2CD2L, C6orf132, CABIN1, CACNB3, CACTIN, CAD, CAMSAP3, CAMTA2, CAPN1, CAPN10, CAPN15, CARD14, CARM1, CARS2, CASKIN2, CASP4, CASZ1, CBX4, CBX6, CC2D1A, CCDC116, CCDC120, CCDC154, CCDC157, CCDC174, CCDC57, CCDC85B, CCDC85C, CCDC86, CCDC9, CCDC9B, CCNL2, CD200R1, CD276, CD302, CD36, CDC42BPB, CDC42BPG, CDC42EP1, CDH24, CDK10, CDK11A, CDK3, CDK5RAP3, CDKAL1, CDT1, CEBPB, CEL, CELF1, CELSR2, CENATAC, CENPT, CEP131, CEP170B, CFAP300, CFAP410, CHADL, CHAF1A, CHERP, CHFR, CHKB, CHMP4A, CHPF2, CHRD, CHST14, CHTF18, CIC, CIMAP1B, CIZ1, CLASRP, CLCN2, CLCN7, CLEC16A, CLIC2, CLIP2, CLK2, CLPTM1, CLSTN1, CLTRN, CLUH, CMIP, CMTM1, CNIH2, CNKSR1, CNOT1, CNOT12, CNOT3, CNTROB, COASY, COG2, COL7A1, COL9A3, COP1, COPS7B, CORO7, CPAMD8, CPLX1, CPSF1, CPSF7, CPT1B, CPZ, CRAMP1, CREBBP, CRIP1, CROCC, CRTC1, CRYBG1, CRYBG2, CSAD, CSK, CSNK1D, CSTF2T, CTC1, CTDNEP1, CTDP1, CTNND1, CTSD, CTSL, CUL9, CUX1, CWF19L1, CWF19L2, CYB5R3, CYBC1, CYP2D6, CYTH2, D2HGDH, DAP, DAZAP1, DCAF15, DDX39B, DDX51, DENND1A, DENND2B, DENND4B, DHFR2, DHRS7, DHX33, DHX34, DHX37, DIABLO, DIP2A, DIS3L2, DLGAP4, DMPK, DMWD, DNAAF5, DNAH1, DNAI4, DNAJC11, DNAJC2, DNAJC28, DNAJC4, DNASE1L2, DND1, DNLZ, DNMT1, DOCK1, DOP1A, DOT1L, DPH7, DPP7, DPP9, DRAM1, DRD4, DTX2, DUSP8, DVL3, DYRK1B, DYSF, ECD, ECPAS, EDC4, EEIG1, EFS, EHD1, EHMT1, EHMT2, EIF4G1, ELL, ELP3, EME2, EML3, EML4, ENGASE, ENTREP3, EP300, EP400, EPAS1, EPB41L3, EPB41L5, EPHA2, EPHB3, EPHB4, EPN1, EPN2, EPN3, EPS15L1, ERCC8, ERF, ESPN, ETV6, EVI2A, EXD3, EXOC3L4, EXOC4, EYA3, FAAP100, FAAP20, FADS3, FAM163B, FAM193A, FAM193B, FAM222B, FAM229A, FAM234A, FANCA, FAR2, FASN, FBRS, FBRSL1, FBXL18, FBXL19, FBXL8, FBXO31, FBXO46, FBXO7, FER1L5, FGF22, FHIP2B, FHL3, FIGNL2, FKRP, FLNA, FLNC, FLOT2, FLYWCH1, FMNL1, FMO5, FNBP1, FOXK1, FOXO6, FOXP4, FRMD6, FRMD8, FRRS1, FZR1, G6PD, GAA, GABARAPL2, GAK, GALNS, GAS2L1, GATA2, GATA3, GATAD2A, GATAD2B, GBF1, GCN1, GDPD5, GEMIN5, GGA1, GGA3, GGT1, GIGYF1, GJC2, GLCE, GLI3, GLIS2, GLUL, GNA11, GNB1L, GNB2, GOLGA3, GPC1, GPD1L, GPR78, GPS2, GPSM2, GRAMD1A, GRAMD1C, GRINA, GSDMB, GTF3C1, GTPBP1, GTPBP3, H1-10, H2AX, H3-3A, H6PD, HAUS5, HAUS7, HCFC1, HDAC4, HDAC7, HDDC2, HDGFL2, HEATR5B, HECTD4, HELZ2, HEMK1, HES4, HES6, HEXD, HGS, HIP1R, HIPK2, HIRA, HMGA1, HNRNPDL, HNRNPUL1, HOOK1, HOOK2, HPS1, HR, HS3ST3A1, HSF1, HSF4, HSPG2, HTT, IBA57, ICE1, ICOSLG, IER2, IER5L, IGDCC4, IGF1R, IL13RA1, IL22RA2, ILF3, INAFM1, INF2, INO80E, INPP5E, INPPL1, INTS1, INTS11, INTS15, IQCE, IQSEC1, IRF2BPL, IRF7, IRS2, ISYNA1, ITGB4, ITPR3, JADE3, JMJD7, JMJD7-PLA2G4B, JUNB, KANSL1, KATNB1, KCNC4, KCTD13, KDM2B, KDM4B, KDM5A, KDM6B, KHSRP, KIAA1217, KIDINS220, KIF26A, KIFC2, KIFC3, KLC1, KLC2, KLF16, KLHDC10, KLHDC4, KLHL12, KLHL17, KLHL21, KLHL25, KLHL26, KLHL27, KLHL29, KLHL7, KMT2B, KMT2D, KMT5C, KRABD3, KRTCAP2, L3MBTL1, LACTB, LAMA5, LARGE2, LARP1, LCAT, LENG8, LGALS3BP, LGALSL, LIFR, LIG1, LIME1, LIMS2, LIPE, LMF2, LMNTD2, LMO4, LMO7, LMTK3, LOC102724023, LPIN3, LRCH4, LRFN3, LRFN4, LRP1, LRP10, LRP5, LRRC24, LRRC32, LRRC45, LRRC56, LRSAM1, LSG1, LSM14B, LSR, LSS, LTB4R, LTB4R2, LTBP3, LTO1, LUC7L, LY6G5B, LY96, LZTR1, LZTS2, MAD1L1, MAGEL2, MAMDC4, MAML1, MAN2A2, MAN2C1, MAP1S, MAP2K7, MAP3K10, MAP3K11, MAP3K13, MAP3K14, MAP3K6, MAP4K2, MAP7D1, MAPK7, MAPK8IP3, MAPKBP1, MARVELD1, MAZ, MBOAT7, MC1R, MCM3AP, MDC1, MECP2, MED12, MED15, MED16, MED25, MEF2D, MEGF8, MEN1, MFSD12, MGA, MGAT4B, MGLL, MGRN1, MIB2, MICAL1, MICALL1, MICALL2, MIDEAS, MIDN, MIER2, MIGA2, MINK1, MIOS, MITD1, MKNK2, MLLT6, MLXIP, MMP24OS, MNT, MPC1, MRGPRE, MRGPRF, MRM1, MROH1, MRPL12, MRPL38, MRPL4, MRRF, MRTFA, MSH6, MSLN, MSX2, MTA1, MTCL2, MTHFS, MXD3, MXD4, MYBBP1A, MYH3, MYH9, MYO18A, MYO19, MYO7A, MYO9B, MYPOP, MZF1, MZT2A, MZT2B, NAA60, NAALAD2, NACC1, NAGLU, NAGPA, NAV1, NBAS, NBEAL2, NCDN, NCKAP5L, NCKIPSD, NCOR2, NDOR1, NDST1, NDUFA13, NDUFA9, NDUFAF7, NECAB3, NELFA, NEURL4, NFATC2, NFE2L2, NFIC, NFKB2, NHSL1, NHSL3, NICOL1, NINL, NISCH, NOC4L, NOL12, NOL3, NOL6, NOS3, NOTCH1, NOXA1, NPC2, NPIPA1, NPRL3, NR3C1, NRGN, NUBP2, NUMA1, NUMBL, NXPH4, OBSCN, OGFR, OLR1, OSBPL1A, OSGIN1, PABIR1, PABPC4, PACS1, PACS2, PAK4, PASK, PC, PCIF1, PCNT, PCNX3, PCSK7, PDF, PDGFB, PDHB, PDSS2, PDXK, PELP1, PEX11A, PEX14, PFAS, PFDN4, PGBD4, PGM3, PHC1, PHF12, PHF13, PHF8, PHKG1, PHLDA2, PHLDB3, PHRF1, PHYKPL, PIAS3, PIBF1, PICK1, PIDD1, PIERCE1, PIEZO1, PIK3C2B, PIN4, PIP5K1C, PITPNM1, PITPNM2, PKD1, PKMYT1, PLA2G6, PLCD3, PLEC, PLEKHA6, PLEKHA8, PLEKHG3, PLEKHG4B, PLEKHG5, PLK2, PLK3, PLOD3, PLRG1, PLXNA1, PLXNA2, PLXNA3, PLXNB1, PLXNB2, PM20D2, PML, PNKP, PNMA1, PNPLA2, PNPLA6, POFUT2, POFUT3, POLD1, POLE, POLG, POLM, POLR2A, POLR2J2, POLR3C, POM121, POM121C, PPAN, PPARD, PPDPF, PPP1R13B, PPP1R13L, PPP2R3B, PPP6R1, PPRC1, PRAF2, PRCC, PREX1, PRICKLE3, PRKAA2, PRKACA, PRKD2, PRMT2IP, PROM2, PROSER3, PRR12, PRR14, PRR22, PRRC2A, PSMD9, PSPN, PTBP1, PTDSS2, PTOV1, PTPN23, PUS1, PXN, RAB11B, RAB11FIP3, RAB3IP, RABEP2, RABL6, RAD1, RAD9A, RAPGEF3, RAPGEFL1, RARA, RASL10A, RAVER1, RBBP7, RBM14, RBM4, RBM4B, RECK, RECQL4, RELA, RELB, REPIN1, RERE, REX1BD, REXO1, RFNG, RFX1, RGL3, RHBDL1, RHOBTB2, RHOT2, RHPN1, RILPL1, RIN3, RIPK4, RIPOR1, RIPOR3, RNASE10, RNASEK, RNF126, RNF130, RNF207, RNF208, RNF31, RNF44, RNPEPL1, RNPS1, RPAP1, RPP14, RPS27L, RPS6KA4, RPS6KC1, RPS6KL1, RPTOR, RPUSD1, RREB1, RRP1, RRP12, RRS1, RTL8C, RTN2, RTN4R, RUBCN, RXRA, SACK1B, SACK1H, SAFB, SAFB2, SAMD1, SAMD4B, SAT1, SAXO4, SAXO6, SBF1, SBNO2, SCAF1, SCAF4, SCAMP4, SCART1, SCCPDH, SCGB2B2, SCRIB, SCX, SDK1, SDK2, SEC16A, SEC23IP, SEC31A, SELENON, SELENOO, SELENOP, SEMA3F, SERINC2, SERPINB8, SETD1A, SETD1B, SF1, SF3A2, SFSWAP, SGSH, SGSM3, SH2B1, SH2D3A, SH2D4A, SH3BP1, SH3TC1, SHANK2, SHANK3, SHB, SHKBP1, SIDT2, SIGIRR, SIGLEC1, SIN3B, SIPA1L3, SIX5, SKAP2, SKI, SKIC2, SLC12A9, SLC1A5, SLC22A11, SLC22A23, SLC25A22, SLC25A34, SLC26A11, SLC29A2, SLC2A4RG, SLC2A8, SLC38A10, SLC38A9, SLC40A1, SLC4A3, SLC52A1, SLC52A2, SLC67A1, SLC75A1, SLC7A5, SLC9A1, SLC9A8, SLX4, SMARCA4, SMG6, SMG9, SMIM1, SMPD4, SMTN, SNAPC4, SNRNP70, SNX15, SOD3, SORBS3, SOX13, SOX18, SPACA6, SPATA2, SPATA25, SPATC1L, SPEN, SPG7, SPHK1, SPHK2, SPINT1, SPNS1, SPOUT1, SPPL2B, SPRED2, SPRED3, SPRY4, SRBD1, SRCAP, SRCIN1, SREBF1, SRPK2, SRRT, SSBP1, SSBP3, SSBP4, SSH1, STAT6, STK11IP, STK32C, STK38, STRA6, STX1B, STX4, STXBP1, STXBP2, SUCO, SULT1A3, SUPT7L, SYCE1L, SYNE4, SYNPO, SYT7, SYTL1, SYVN1, SZT2, TACC2, TAF1A, TAF1C, TAF4, TAF6, TAPBP, TBC1D10B, TBC1D17, TBC1D25, TBC1D5, TBCD, TBL3, TCEANC, TCF12, TCF25, TCF3, TCIRG1, TCOF1, TEDC1, TEKTIP1, TELO2, TEPSIN, TESK1, TET2, TFAP4, TFEB, TGFB1, TGFB1I1, THNSL1, TIFA, TJAP1, TJP3, TLE2, TLE3, TLNRD1, TM7SF2, TMC6, TMEM120B, TMEM121, TMEM160, TMEM175, TMEM184A, TMEM184B, TMEM201, TMEM234, TMEM240, TMEM260, TMEM62, TMEM86B, TMEM94, TMPPE, TMTC4, TNFRSF4, TNK2, TNKS, TNRC18, TNS1, TNS4, TOB2, TONSL, TOP3A, TOP3B, TP53, TP53BP1, TP53I11, TPCN1, TPGS1, TPP2, TPRN, TRABD, TRAF4, TRAF7, TRAK1, TRAK2, TRAPPC12, TRAPPC9, TREX2, TRIM11, TRIM44, TRIM56, TRIM62, TRIM8, TRIP12, TRMT11, TRMT5, TRMT61A, TRMU, TRPV4, TRRAP, TSC2, TSC22D4, TTC1, TTC21A, TTC7A, TTF1, TTLL3, TTYH3, TUBB3, TUBG2, TUBGCP2, TUBGCP6, TUT1, TXNRD2, TYK2, TYW1, UBALD1, UBAP1L, UBE2J2, UBE2O, UBE2V1, UBN1, UCN, ULK1, ULK3, UNC13D, UNK, UNKL, UPF1, UPF3A, UPK3B, URB1, USF2, USF3, USP20, USP32, USP35, UTP25, UVSSA, VARS1, VARS2, VASN, VCF2, VEGFB, VPS26A, VPS37B, VPS37C, VPS9D1, VSIG2, VWF, WBP2, WDR18, WDR24, WDR4, WDR5B, WDR70, WDR81, WDR90, WDR97, WDTC1, WFIKKN1, WHRN, WIZ, WNK1, WNK2, WNT4, WNT6, WTIP, WWP2, XPOT, XRCC3, YJEFN3, YJU2B, YLPM1, YPEL3, YWHAB, ZBED4, ZBED8, ZBTB45, ZBTB7A, ZC3H18, ZC3H3, ZC3H4, ZC3H7B, ZC3HC1, ZCCHC14, ZDHHC1, ZDHHC8, ZFAND3, ZFHX3, ZFP36L1, ZFP36L2, ZGPAT, ZMIZ1, ZMIZ2, ZNF112, ZNF142, ZNF181, ZNF205, ZNF212, ZNF213, ZNF219, ZNF230, ZNF276, ZNF280D, ZNF286A, ZNF316, ZNF319, ZNF335, ZNF362, ZNF385A, ZNF397, ZNF414, ZNF436, ZNF438, ZNF444, ZNF467, ZNF484, ZNF497, ZNF500, ZNF512B, ZNF547, ZNF558, ZNF570, ZNF571, ZNF580, ZNF585B, ZNF586, ZNF592, ZNF598, ZNF623, ZNF628, ZNF653, ZNF669, ZNF696, ZNF70, ZNF703, ZNF707, ZNF746, ZNF764, ZNF865, ZPR1, ZSCAN12, ZSCAN26, ZSCAN31, ZSCAN32, ZSWIM4, ZSWIM8, ZXDC, ZYX

Column: 41467_2021_22695_MOESM3_ESM.xlsx-membersOfModule_5-hsa-miR-105-5p
Caption: Supplementary Data 28-74
Genes (974): ABCB1, ABCC2, ABHD3, ACACA, ACAD8, ACADSB, ACAT2, ACBD7, ACP6, ACRBP, ACSM3, ACTR8, ADAMTS19, ADARB1, ADCY2, ADD3, ADGRA3, ADGRL3, ADH5, AGK, AGL, AHCYL2, AIFM1, AIG1, AKAP1, ALDH7A1, ALG1, AMY2B, ANGPT2, ANKH, ANKRD65, ANKZF1, ANLN, ANXA3, AP1S1, AP1S3, APOL1, APOO, APP, ARFGEF3, ARG2, ARHGAP11A, ARHGAP19, ARHGEF39, ARL15, ASAH2B, ASCC1, ASF1B, ASIC3, ASNS, ASPH, ASPM, ASS1, ATAD2, ATAD5, ATP2A1, ATP2B1, ATP6V0A4, ATP6V0E2, ATP7B, ATP8A2, ATRIP, ATXN1L, AURKA, AURKB, B3GALNT2, BABAM2, BAG1, BARD1, BBS2, BCKDHB, BCL3, BEX3, BHLHE41, BIRC5, BLM, BLMH, BMF, BMP7, BMPR1B, BOLA3, BORA, BORCS5, BPHL, BRCA1, BRCA2, BRCC3, BRI3BP, BRIP1, BSPRY, BTNL9, BUB1, BUB1B, C1GALT1C1L, C1orf216, C1orf53, C2orf15, C3orf18, C3orf52, C4orf33, C5orf34, C9orf40, CAB39L, CABLES1, CACNA2D3, CADPS2, CALM3, CAPN8, CAT, CATIP, CATSPERG, CBLC, CBX7, CCDC125, CCDC138, CCDC15, CCDC150, CCDC18, CCDC30, CCDC33, CCDC34, CCDC51, CCDC62, CCNA2, CCNB1, CCNB2, CCNE1, CCNF, CCNYL1, CD101, CD24, CDC14B, CDC20, CDC25A, CDC25C, CDC45, CDC6, CDC7, CDCA2, CDCA3, CDCA4, CDCA5, CDCA7, CDCA7L, CDCA8, CDH1, CDH13, CDH3, CDIN1, CDK1, CDK12, CDKN2A, CDKN2C, CDKN3, CDON, CENPA, CENPE, CENPF, CENPH, CENPI, CENPK, CENPL, CENPM, CENPN, CENPO, CENPS, CENPU, CENPW, CEP152, CEP250, CEP55, CEP70, CEP78, CEP95, CFAP251, CFAP68, CHAC2, CHAF1B, CHCHD6, CHCHD7, CHD1L, CHDH, CHEK1, CHEK2, CHRNA5, CHRNB1, CHST11, CHTOP, CIP2A, CISD1, CIT, CKAP2, CKAP2L, CLCA2, CLCF1, CLDN15, CLSPN, CLYBL, CMBL, CMC2, CMSS1, CMTM8, CNGB1, CNTNAP2, COL11A2, COL21A1, COQ2, COQ3, CORO6, COXFA4L3, CPS1, CPT1A, CRHBP, CRISPLD1, CROT, CRTC3, CSRP2, CSTA, CSTF2, CTDSPL, CTNNAL1, CTPS1, CXCL1, CYB5A, CYP39A1, CYSTM1, DBF4, DBI, DCAF5, DCAF6, DCDC2, DCTD, DCTPP1, DDHD2, DDIAS, DDX5, DEPDC1, DEPDC4, DGKD, DHFR, DHODH, DHRS9, DHTKD1, DIAPH3, DIS3L, DIXDC1, DLGAP5, DMD, DNA2, DNAH14, DNASE1, DNMT3B, DPCD, DPH5, DPP4, DPT, DRC8, DSC3, DSCC1, DTD1, DTL, DTYMK, E2F1, E2F2, E2F3, E2F5, E2F7, EBLN2, ECHS1, ECI2, ECT2, EDARADD, EFCAB11, EFEMP1, EHBP1L1, EHD3, EIF2AK4, EIPR1, ELF5, ELOVL4, EME1, ENPEP, ENPP5, ENTPD5, ENTPD7, EPHX2, EPOP, ERBB4, ERCC6L, ERFL, ERVMER34-1, ESCO2, ESPL1, ETHE1, ETV7, EXO1, EXO5, EXTL2, EZH1, EZH2, F5, FAHD1, FAIM, FAM111B, FAM161B, FAM169A, FAM228B, FAM234B, FAM241B, FAM3B, FANCB, FANCC, FANCD2, FANCI, FANCL, FANCM, FBXO44, FBXO5, FBXW4, FEN1, FERMT1, FGD3, FHL1, FJX1, FKBP14, FKBP1B, FOXC1, FOXI3, FOXM1, FRAS1, FREM2, FRK, FSIP1, FUT4, FXN, FZD5, FZD7, GABRR2, GALNT11, GAP43, GAREM1, GAS2L3, GAS7, GATB, GBGT1, GCNA, GCNT2, GEMIN2, GEN1, GGACT, GGCT, GGH, GINS1, GINS2, GINS3, GINS4, GLDC, GLRB, GLUD2, GMNN, GMPR, GNAL, GNAS, GNAZ, GNPTAB, GON4L, GPAM, GPATCH8, GPHRB, GPIHBP1, GPR143, GPR63, GPR68, GPRASP3, GPX8, GRAMD4, GSDME, GSR, GSTA4, GSTCD, GSTO1, GTSE1, H1-1, H1-3, H1-5, H2AC11, H2AC12, H2AC13, H2AC14, H2AC15, H2AC16, H2AC21, H2AC4, H2AC7, H2BC10, H2BC11, H2BC12, H2BC13, H2BC14, H2BC15, H2BC17, H2BC3, H2BC6, H2BC7, H2BC9, H3C1, H3C10, H3C11, H3C12, H3C4, H3C7, H3C8, H4C1, H4C11, H4C13, H4C4, H4C9, HASPIN, HAUS1, HAUS4, HDAC11, HDAC6, HEATR3, HELLS, HENMT1, HERC1, HINT1, HINT2, HJURP, HLTF, HMG20A, HMGB2, HMGCS2, HMMR, HOMER1, HPDL, HPS4, HROB, HS6ST2, HSD17B13, HSPA4L, HYLS1, IAH1, ICA1L, IDH1, IFI6, IGDCC3, IGF2R, IL17RB, ILDR1, INPP5D, INTS7, IQGAP3, ISG20, ISL1, ITGA6, ITGB3BP, ITGB5, ITGB8, ITPRIPL1, JARID2, KANK1, KANK4, KCNH5, KDM1A, KHDC4, KHK, KIAA1549, KIF11, KIF14, KIF15, KIF18A, KIF18B, KIF20A, KIF20B, KIF23, KIF24, KIF2C, KIF4A, KIFC1, KNL1, KNTC1, KPNA2, KRTAP26-1, L1TD1, LAMA1, LAMP3, LARS2, LCLAT1, LDHB, LEO1, LGALS16, LGR5, LIN9, LMNB1, LOC400499, LONRF3, LPAR3, LRATD1, LRP2, LRRCC1, LSMEM2, LY6G6C, LYG1, MAD2L1, MAGED1, MANBA, MANSC1, MANSC4, MAP2, MAP2K3, MAP2K6, MAP7D2, MAPDA, MAPK4, MARCHF3, MARK1, MARK3, MARS2, MARVELD3, MATCAP2, MBOAT1, MCCC1, MCM10, MCM2, MCM3, MCM5, MCM6, MCM7, MCOLN3, MELK, MEPE, MET, METAP1, METTL21A, METTL8, MFHAS1, MIA, MIMS2, MIS18A, MKI67, MMP1, MMS22L, MND1, MNS1, MOCS2, MORC2, MPC2, MPHOSPH6, MPHOSPH9, MPIG6B, MPP1, MPP2, MPP7, MPZL1, MRPL16, MRPL37, MRPS25, MRPS9, MSANTD2, MSH2, MSH4, MSI2, MTARC1, MTBP, MTFR2, MTHFD2, MTR, MYBL2, MYH10, MYL11, MYLK3, MYLK4, MYO1D, MYORG, MYOZ3, NAALADL2, NAGK, NANOS1, NASP, NBPF11, NCAPD3, NCAPG, NCAPG2, NCAPH, NCBP3, NDC1, NDC80, NDUFS6, NEIL3, NEK2, NETO2, NFATC3, NFE2L3, NIPSNAP1, NIT2, NLN, NME1, NMU, NOP56, NOTCH2, NPM3, NQO1, NRF1, NRK, NRXN3, NSD2, NTAQ1, NTS, NUDT7, NUF2, NUP210, NUP62CL, NUP93, NUPR2, NUSAP1, ODAD4, OIP5, OMG, OOEP, OR2G6, OR2T2, ORC1, ORC6, OSBPL9, OSGEPL1, P2RX2, PAFAH1B3, PAGE4, PAICS, PALS2, PANK1, PAPSS1, PAQR5, PAQR6, PARP1, PARP2, PARP8, PARPBP, PBK, PCBD2, PCCA, PCDHGA10, PCLAF, PCYT1A, PDCD2L, PDE10A, PDE7A, PDSS1, PEG10, PFN1, PGAP1, PGAP2, PGPEP1, PHF20, PHKA1, PHLPP2, PHOSPHO1, PHTF1, PHYH, PIGW, PIR, PIWIL4, PLEKHM3, PLK1, PLK4, PMVK, PNPO, PODXL2, POGLUT2, POLA1, POLA2, POLE2, POLQ, POLR1G, POP1, POP5, POPDC3, PPA2, PPIA, PPIC, PPIL1, PPM1H, PPP1R3D, PPP1R9A, PRC1, PRDM8, PRDX2, PRIM1, PRIM2, PRKAR2A, PRMT9, PRR11, PRTG, PSAT1, PSRC1, PSTK, PSTPIP2, PTGR1, PTPN9, PTPRQ, PTTG1, PVR, PXMP2, QARS1, RAB11FIP4, RAB31, RAB38, RAB7B, RACGAP1, RAD51, RAD51AP1, RAD54B, RAD54L, RADX, RALGDS, RASGEF1B, RASSF6, RBM6, RCN1, REXO5, RFC3, RFC4, RFFL, RFX6, RHEX, RIBC2, RIDA, RMI2, RNASEH2A, RNF144A, RNF168, RNF224, RNF39, RNF43, RPGRIP1, RPIA, RPL13, RPL39L, RPRD2, RPS2, RRM2, RSPH14, RTKN2, RUNDC3B, RWDD2A, S1PR2, SAAL1, SACK1D, SAMM50, SAPCD2, SC5D, SCARA3, SCN4A, SCNN1B, SEL1L3, SEPTIN8, SETMAR, SGK1, SGO1, SGO2, SHCBP1, SKA1, SKA3, SKP2, SLAIN1, SLC10A6, SLC13A3, SLC13A4, SLC16A12, SLC17A5, SLC20A2, SLC24A3, SLC25A12, SLC25A13, SLC25A33, SLC25A53, SLC26A2, SLC27A2, SLC28A2, SLC29A1, SLC2A12, SLC2A9, SLC34A2, SLC35B4, SLC35D1, SLC35D4, SLC35E3, SLC35G1, SLC38A4, SLC45A3, SLC67A2, SLC6A4, SLC7A10, SLC7A11, SLC7A4, SLC7A6, SLC9A7, SLF1, SLITRK6, SMAGP, SMARCA2, SMC2, SMC4, SMIM9, SMOC1, SMPDL3B, SMYD2, SND1, SNF8, SNRNP25, SNX7, SOWAHB, SOX14, SPA17, SPAG5, SPC24, SPC25, SPDL1, SPMIP4, SPRY2, SPTBN2, SRD5A3, SRRM3, SRRM4, SSPN, ST6GALNAC2, STEAP3, STIL, STIMATE, STN1, STOX1, STRBP, STX1A, SUOX, SUV39H2, SYBU, SYN3, SYNE3, TANC2, TAS1R3, TBC1D31, TBX20, TCAF1, TCAP, TCEANC2, TCHHL1, TCTN1, TDRD5, TEDC2, TEN1, TENM3, TEX9, TFB1M, TFCP2L1, TFDP1, TFDP2, THBS3, THG1L, THOC3, TICRR, TIMCC, TIPIN, TK1, TM7SF3, TMED8, TMEM125, TMEM150C, TMEM185B, TMEM220, TMEM225B, TMEM245, TMEM256, TMEM45B, TMEM52B, TMEM97, TMPRSS9, TMSB15A, TMT1A, TNIK, TNNC1, TNRC6A, TOP2A, TOP6BL, TOX, TP63, TPGS2, TPK1, TPST2, TPX2, TRABD2A, TRAIP, TRAM1L1, TRAP1, TRIM45, TRIM52, TRIM59, TRIM60, TRIP13, TRMT61B, TRNAU1AP, TROAP, TRPM6, TSLIG3C, TTC12, TTC13, TTC19, TTC8, TTF2, TTK, TTPA, TUBA1C, TUBGCP5, TYMS, UBE2C, UBE2T, UBE4B, UCHL1, UHRF1, UNG, UQCC5, URB2, USP42, VAMP2, VEPH1, VLDLR, VPS13A, VSTM5, WASF1, WDHD1, WDR49, WDR5, WDR76, WDR77, WLS, WWOX, XDH, XPNPEP1, ZBTB7C, ZC3HAV1L, ZFP69B, ZFP92, ZGRF1, ZNF160, ZNF257, ZNF333, ZNF34, ZNF367, ZNF391, ZNF439, ZNF440, ZNF514, ZNF589, ZNF620, ZNF69, ZNF695, ZNF714, ZNF724, ZNF726, ZNF730, ZNF732, ZNF778, ZNF850, ZNF878, ZNF883, ZNF90, ZNF93, ZNRF3, ZRANB3, ZSCAN4, ZSWIM7, ZWILCH, ZWINT, ZYG11A
